Source: Rummagene, which extracts columns of genes from supplementary tables. Genes are given as human symbols even where the study used another organism, and not in the table's order.

Genes (22): ACVR2B AGTR1 ATP1B1 EXOG HEY2 KCNE1 KCNE4 KCNH2 KCNJ2 KCNN3 KCNQ1 KNG1 LITAF NDRG4 NOS1AP PLN RNF207 SCN10A SCN5A TBX5 XYLB ZFHX3
Column: genes-05-00254.pdf-0-Gene

Paper: PMC4094932
